Gene lists read by software from the paper's tables and supplementary files (Rummagene). Names were converted to human gene symbols, whatever the organism studied; row order is not kept.

Genes (96): PDE6G, SYNPO, CPA3, CAPN3, IL5RA, THBS2, RAB6B, TPM2, CAV2, HTRA1, COL4A2, ZNF827, COL6A3, PIEZO2, FBN2, EPB41L1, GLI3, AKAP12, PCDH9, TCN1, SPOCD1, LAMA1, KRT79, CLC, PCDHGB5, ISLR, CLMP, EPHB4, ADAM8, PLOD2, ZNF334, PXDN, FHL1, MEP1A, MS4A3, ACOT1, ELFN1, MMP16, GDF6, FOXP2, SLC15A1, MOXD1, FLNC, CILP, MYH10, KRT8, CTHRC1, SLAMF9, KALRN, MLPH, LOXL4, CD244, COL12A1, GFRA1, NMB, BOC, KLF12, ALKAL2, FBN1, NRK, SIX1, AFF3, MME, COL13A1, ROR2, ADAMTS5, COL4A1, CPA4, CD248, CALD1, NTRK3, MEST, SYNE2, HMCN1, TFCP2L1, TSPAN12, SHC3, FNDC5, GJC1, FRAS1, HDC, THY1, CLIC6, MCOLN3, TMEM154, FBXL2, IFNLR1, RHEX, THRB, DYRK1B, ME3, SIGLEC6, TEAD2, RAB44, PTPN14, PCDH7
Column: 12974_2024_3164_MOESM9_ESM.xlsx-DEGs-Table_S6

Genes (91): CCDC125, ENPP2, LILRB2, SMAGP, NLRP2, ADORA2A, CCR5, RGL1, LYN, STEAP3, EDA2R, WNT5A, LHX2, IL7R, NFKBIA, LYSMD2, STEAP4, TNIP3, HTR7, VNN2, TXNRD2, RNF175, SAT1, ACOD1, EPSTI1, EBI3, SHE, TNFAIP6, GCH1, DNAJA4, TICAM1, C1orf122, CSRP1, MCOLN2, ZNF132, CD14, PCDHA3, TLE4, SIGLEC10, TLR8, P2RY6, PTAFR, CLEC10A, TIFAB, TP53, IL21R, PTCHD4, PCDHGA10, LPAR1, ADAMTS14, ZNF469, PCDHGA3, GABRG2, POU2F2, TYMP, GADD45G, S100A9, FPR1, SRGN, CD163, MX1, TLR7, CEBPD, RWDD2B, GPR84, FKBP5, ADA, GBP1, SECTM1, TFAP2A, PTGR1, PDE4B, CGAS, HLA-F, MAP1LC3A, MAOA, SOD2, S100A12, COMT, PDCD1LG2, TLR2, TNFAIP8, COXFA4L3, EDNRB, S100A6, IL4I1, HS3ST3B1, TNFRSF18, S100A8, ARHGAP24, OAS3
Column: 12974_2024_3164_MOESM9_ESM.xlsx-DEGs-Unnamed_1

Genes (70): PHLPP1, PANK1, MEP1A, CD6, ENTREP1, SLC16A13, CYGB, CPA3, FNDC5, CLC, ZNF827, ACOT4, MCOLN3, YPEL4, THRB, SOX9, ERVMER34-1, ELFN1, KALRN, ZC3HAV1L, HTRA1, RPS6KL1, GLCCI1, EEPD1, TFCP2L1, SLAMF9, KCP, PCDHGB5, SHC3, WDR91, MME, RAB44, SLC45A3, PNPLA3, PDE6G, ME3, SIGLEC6, DCLK2, LRRC10B, ZBTB7C, TMEM154, WFS1, NMB, ADAM8, ARVCF, CCDC24, MLPH, KRT79, DHRS11, SLC29A2, KDR, SPON2, ZNF443, LRRC75A, SPOCD1, ITGA11, EPB41L1, ACOT1, FHL1, CD22, COL4A1, CAPN3, SYNE2, RAB6B, CLMP, TMEM266, RGL3, RIMS3, CLIC6, SIGLEC8
Column: 12974_2024_3164_MOESM9_ESM.xlsx-DEGs-Unnamed_2

Genes (197): GRAMD1A, PNPLA8, NKX3-1, IL7, TICAM1, EBI3, LILRB2, RND1, COMT, HEG1, PDE12, ELL, PCDHGA3, FPR1, BASP1, SLC16A10, PELI1, KIAA1217, EPSTI1, CD274, MX1, C1S, SP100, ADM, IL7R, PARP9, MRPS24, SAMD9L, IL21R, IRF7, IFI6, PNRC1, LAP3, SOCS2, TNIP3, NHS, IFI35, SRGN, HEY1, IFI44, SPTBN5, ZC3H11A, PDGFRL, PTPN2, PFKFB3, PTGIR, TRIM5, SBNO2, IFI16, CYRIA, CFH, SERPINB9, PDP1, SLAMF7, IL15RA, GPR84, MAOA, ZNF132, ZFP36, TRAF3IP2, CCR5, MARCHF3, FBXO6, S100A12, HS3ST1, SAT1, DSE, HS3ST3B1, ATP13A3, SOCS3, PTCHD4, BMP6, LIMK2, CCDC50, CLEC10A, DDIT4, CXCL6, PARP14, NOCT, EPB41L3, STOM, NAMPT, SLC25A28, SLC7A2, ZNRF2, HIF1A, GBP1, SLC1A3, HTR7, SIGLEC10, TLR7, SAMSN1, TP53, RGL1, FOXP1, ENPP2, GABRG2, MAP1LC3A, PDE4B, AQP9, TLR8, SECTM1, RWDD2B, TBX3, PTGS2, CCR7, TLR2, GK, STEAP3, CGAS, OAS3, AMIGO2, ADGRE1, FSD1L, BATF3, ADA, PCDHGA10, SLC25A37, HERC5, LYSMD2, TSPAN33, OAS2, MARCHF9, CCDC125, ETS1, RIN2, FZD5, DHX58, RNF19B, HERC6, TXNRD2, MXD1, HES4, ZC3H12A, SIGLEC1, MX2, BATF, ENTPD7, NSUN7, SLC9B2, VNN2, PLAGL2, N4BP1, DDX60, SMIM3, TBC1D9, PDCD1LG2, RNF213, C1orf21, XRN1, ZNF469, PLSCR1, DNAJA4, DCUN1D3, TCHH, S100A9, ARHGAP24, FPR2, EIF2AK2, HLA-F, PTGR1, FAM20A, MAP3K7CL, S100A6, CR1, OAS1, IL10, MMP10, CASP4, CSRP1, TNFAIP6, AVIL, CD14, LDLRAD3, ACOD1, PPA1, C2CD4B, TYMP, IL1RAP, CCDC85A, CD163, SP110, IL3RA, PNPT1, TNIP1, WNT5A, IL10RA, RAPGEF2, CEBPD, TRIM22, CFB, EPHA2, CPM, P2RY6, GADD45B, NLRP2, CEMIP2
Column: 12974_2024_3164_MOESM9_ESM.xlsx-DEGs-Unnamed_3

Paper: PMC11253405
